Paper: PMC10630391
Gene lists read by software from the paper's tables and supplementary files (Rummagene). Names were converted to human gene symbols, whatever the organism studied; row order is not kept.

Column: 41598_2023_46762_MOESM1_ESM.docx-4-Target
Caption: characteristics of the animals used for small RNA sequencing are summarized in supplemental Table **2**  Supplementary Information
Genes (90): CCND2, DYRK2, BLCAP, AGO1, CASP3, E2F6, DIMT1, EFNB2, ABCB9, CCL5, CACFD1, CCL2, DUSP2, CASP7, DUSP1, BRCA2, AIFM3, BMF, CARD10, ACTL6A, E2F1, ILRUN, BTK, FANCM, ADAM17, FBN1, E2F2, DEDD, EED, SACK1F, ADCY6, DICER1, ACTN4, ABI2, FBXW7, ADAR, DKK1, BIRC5, DVL3, BNIP3, DOCK3, ADAM9, AKAP12, FAS, E2F3, ABCB1, BTRC, C1QBP, DSTYK, FASN, ADM, CA2, ACVR1C, CAND1, C5orf22, FEN1, AKT2, ADGRE5, ADAM10, AGO2, ADGRA2, AK2, CCNA2, BMI1, EBAG9, ACVR2B, AACS, EGFL7, BUB1, ABCC1, DTNB, BRCA1, ACVR1B, C6orf47, BRAF, CADM1, AKT1, EDEM1, AGPAT2, CASP8AP2, CCKBR, DHFR, AANAT, EDN1, CCDC8, EFNA3, CYBB, DDX6, CALM3, FGA

Column: 41598_2023_46762_MOESM1_ESM.docx-4-Target_1
Caption: characteristics of the animals used for small RNA sequencing are summarized in supplemental Table **2**  Supplementary Information
Genes (95): CCND3, EIF4EBP1, CD80, ARHGAP5, ALCAM, AKT3, ARHGAP19, EGLN3, ASB3, CYP11B2, FGB, CCNG1, EGR1, CDK6, CDKN3, ANKRD13A, EPN2, ANKFY1, CDK4, CCNE2, CD44, DNMT1, ANK2, ATP6AP2, CDX2, ALPL, EGFR, DND1, ANXA1, CHD1, CDK12, AP3M2, EP300, ARPC5L, FGF9, CDC42, ANXA2, ATG7, ELMO2, ALDH5A1, CD40LG, CDKN1B, FGFR3, ATG14, ATP8A1, CDH1, CDKN1A, ATXN1, DLL4, ELOVL1, EHD2, ARHGEF3, ARMC1, ERBB2, FGF11, CD274, ATG4A, ATG2B, CEP89, DKK3, FGFRL1, ATP1A2, ATG12, CHL1, CDK1, CFH, DNAJB9, ELAVL1, ATF1, ERBB4, APP, CCP110, EIF2S3, API5, CCNE1, CFTR, CDH2, ALDOA, ASPH, AP1S2, CEBPA, CD38, ENTPD4, ELOVL6, FGF2, CDKN2A, CHEK2, ATP6V1B2, DNMT3A, EID1, ANXA11, CHEK1, ARRDC3, CD151, ALKBH5

Column: 41598_2023_46762_MOESM1_ESM.docx-4-Target_2
Caption: characteristics of the animals used for small RNA sequencing are summarized in supplemental Table **2**  Supplementary Information
Genes (81): CTC1, ESR1, FMNL3, AURKB, CTDNEP1, COL4A1, CXCL8, BAG4, COPS8, CORO1A, FERMT2, FADD, CUL2, BAX, CLPB, COPS5, CSF1, BCL2L1, CNN3, FLOT1, BCL11A, BCAR1, BAG1, EZR, COL3A1, FGG, MT-CO2, BAZ2A, DDAH1, CLTC, FHIT, DAAM2, BIRC2, BACH1, COL1A1, CLIC4, ETS1, BCLAF1, FMN2, CYP7A1, CLDN10, CPEB2, AURKA, CYLD, BCL2L11, CPSF2, BARD1, CIAO1, CHUK, CREB1, FABP3, COL4A2, FAM3A, BCL6, BIN3, BCL2L2, CRK, CREB5, CIT, COQ7, DCAF7, FAF1, CXCL12, CCN2, FAM117B, EZH2, DCTN5, CUL5, MT-CO1, CXCR4, BAG3, CLOCK, CPM, BCL2, BAG5, CRKL, CYP2C9, CNOT6L, AXL, BDNF, FAM221B
